Gene lists read by software from the paper's tables and supplementary files (Rummagene). Names were converted to human gene symbols, whatever the organism studied; row order is not kept.

Genes (6): BRAF, BTK, EGFR, NTRK3, PDGFRA, TP53
Column: ol-18-04-4210.nxml--Gene
Caption: on tissues and revealed positivity for the B-Raf proto-oncogene serine/threonine kinase (BRAF) V600E mutation (**Table I**)  Mutation frequency detected by next-generation sequencing technologyBRAFTP53EGFRNTRK3BTKPDGFRA

Paper: PMC6757307
